Paper: PMC6684084 (part 2 of 3)
Source: Rummagene, which extracts columns of genes from supplementary tables. Genes are given as human symbols even where the study used another organism, and not in the table's order.

Column: pntd.0007589.s007.xlsx-Green_Yellow_Module-GCLC
Genes (1592): ABCC1, ABCC3, ABCC6, ABHD1, ABHD4, ABHD5, ABHD8, ABI1, ABR, ACAA1, ACADS, ACO1, ACOT13, ACOT2, ACP5, ACSM5, ACSS2, ADAM28, ADAMDEC1, ADAMTS14, ADAMTS6, ADAR, ADCY4, ADGRL1, ADIPOR1, ADK, ADPGK, ADRA2B, AFAP1L1, AFF1, AGER, AGFG2, AGO1, AGRN, AHR, AIFM2, AIM2, AK5, AK8, AKAP17A, AKAP8L, AKR1B1, AKR1C3, AKR7A3, AKT3, ALDH1A2, ALDH2, ALDH8A1, ALKBH4, ALKBH7, ALOX12, ALOX15B, ALPK1, AMBRA1, ANGEL1, ANGPTL6, ANKDD1A, ANKRA2, ANKRD10, ANKUB1, ANTXR1, ANXA1, AOX1, AP1G2, AP1S3, AP3B1, AP3S2, AP4E1, AP4S1, AP5B1, AP5S1, APBB1, APBB2, APMAP, APOBEC3A, APOBEC4, APOE, APOL1, APOL3, APOL4, APOL6, APOM, APOO, AQP9, ARAP1, AREL1, ARFGAP1, ARFGEF3, ARHGAP17, ARHGAP21, ARHGAP24, ARHGEF1, ARHGEF11, ARHGEF12, ARHGEF18, ARHGEF40, ARIH2, ARL13B, ARL8A, ARPC5, ARRDC1, ARSB, ASB14, ASCL2, ASIP, ASPDH, ASPHD2, ATG13, ATG2A, ATG4B, ATG4D, ATG9A, ATN1, ATOX1, ATP10B, ATP11A, ATP11B, ATP1B1, ATP1B4, ATP2A3, ATP6AP1, ATP6AP2, ATP6V0A1, ATP6V0A2, ATP6V0D2, ATP6V1A, ATP6V1B2, ATP6V1C1, ATP6V1F, ATP6V1H, ATP8B2, ATP9B, ATXN1L, ATXN7, ATXN7L3, AVL9, AXL, B2M, B3GALT4, B4GALT5, BAALC, BACH1, BAG1, BAHD1, BAIAP2L1, BAK1, BASP1, BATF2, BAZ2A, BBC3, BBS4, BBS5, BCAP31, BCAS3, BCL2L13, BCL7C, BCL9L, BCO2, BET1L, BHLHE41, BLOC1S2, BLOC1S3, BLOC1S4, BLTP1, BLTP3A, BLTP3B, BMF, BMPR2, BPGM, BRD2, BRI3, BRMS1L, BST2, BTBD18, BTBD7, BTBD9, BTN2A1, BTN2A2, C11orf58, C16orf86, C18orf21, C19orf12, C19orf25, C19orf47, C1R, C1RL, C1S, C1orf198, C1orf21, C1orf226, C21orf91, C2orf68, C3orf38, C4orf33, C6orf136, C6orf47, C8G, C8orf76, C8orf82, C9orf72, CA11, CA14, CA2, CAB39L, CADM1, CALCOCO1, CAMP, CAMSAP2, CAPS, CARD14, CARD19, CARMIL1, CARMIL3, CASK, CASP3, CASP9, CATSPERE, CBR1, CBX4, CBX7, CC2D1A, CCDC142, CCDC157, CCDC17, CCDC28A, CCDC32, CCDC57, CCDC88A, CCDC92, CCL13, CCL18, CCL22, CCL24, CCL5, CCL8, CCNA1, CCNY, CCNYL1, CCR4, CCSER2, CCT6B, CCZ1, CD14, CD163L1, CD1B, CD274, CD38, CD52, CD63, CD7, CD72, CDC26, CDC42SE2, CDH23, CDIPT, CDK17, CDK18, CDK5, CDKL4, CDKN1B, CDKN1C, CDKN2D, CDS2, CDYL, CDYL2, CEMIP, CENATAC, CEP20, CEP68, CES1, CFAP36, CFAP410, CFAP58, CFLAR, CHCHD7, CHD2, CHI3L1, CHI3L2, CHIT1, CHMP5, CHRNB1, CHRNB2, CHRNG, CHST12, CIC, CIMAP1B, CIMIP7, CKB, CLCN7, CLDN23, CLEC12A, CLEC1A, CLEC1B, CLEC2B, CLEC4A, CLEC6A, CLEC7A, CLIC2, CLIC4, CLIP1, CLK1, CLK4, CLMP, CLN5, CLP1, CLU, CMAS, CMPK2, CMTR1, CNBP, CNIH4, CNNM2, CNOT12, CNOT3, CNOT6L, CNP, CNTF, COCH, COL11A2, COL24A1, COL5A3, COL6A1, COL6A2, COP1, COPA, COQ8A, COX11, COX5B, CPNE6, CPTP, CR1L, CRABP2, CRAT, CREBBP, CREBRF, CRIM1, CRTC2, CRTC3, CRYBA1, CSGALNACT2, CSNK1G1, CSRNP2, CSRP2, CST7, CSTPP1, CTDSP2, CTSC, CTSH, CTSK, CTSO, CUL1, CWF19L1, CXCL11, CXCL12, CXCL16, CXCL9, CXorf38, CYB561, CYB561A3, CYB5D2, CYB5R1, CYB5R4, CYGB, CYP27A1, CYP27B1, CYP4X1, CYREN, CYTH1, CYTIP, DACT3, DAPK1, DBN1, DCAF11, DCAF5, DCAF6, DCAF8, DCP1A, DCSTAMP, DCTN2, DCUN1D2, DDAH1, DDB1, DDB2, DDHD1, DDI2, DDRGK1, DDX3X, DDX60, DDX60L, DECR1, DEDD, DEDD2, DENND1B, DENND5B, DENND6A, DEPP1, DGCR2, DGKH, DGKQ, DHRS1, DHRS11, DHRS9, DHRSX, DHX58, DIP2B, DIPK1A, DIXDC1, DKK2, DLD, DMAP1, DMXL1, DMXL2, DNAJB2, DNAJC24, DNAJC25, DNAJC28, DNAJC5, DNM1, DNM2, DNPEP, DNTTIP1, DOCK3, DOCK4, DOCK8, DOK1, DOK3, DPP4, DPP9, DRAM1, DRC2, DSC2, DSP, DSTYK, DTWD2, DTX3L, DTX4, DVL3, DYNC1LI2, DYNC2I1, DYNLT1, DYNLT2B, DYRK2, EAPP, EBAG9, EEF1AKMT3, EEIG1, EFR3B, EHD3, EID3, EIF2AK2, EIF4E3, ELF1, ELL2, ELMOD3, EMC2, EMC3, ENTHD1, ENTREP3, EOGT, EP300, EPC2, EPHB2, EPM2AIP1, EPOP, EPSTI1, ERICH1, ERMAP, ERO1B, ERVW-1, ESRRA, ETV7, EVA1B, EVC, EWSR1, EXT1, EXT2, F2R, F5, FADD, FADS3, FAIM, FAM110A, FAM117A, FAM171B, FAM174A, FAM193B, FAM194C, FAM20A, FAM221A, FAM76B, FAM8A1, FANCL, FARP1, FBXL14, FBXL19, FBXL20, FBXL3, FBXL8, FBXO11, FBXO25, FBXO32, FBXO33, FBXO34, FBXO36, FBXO44, FBXO6, FBXO7, FBXW4, FBXW5, FCHO2, FCHSD1, FECH, FGD6, FGF14, FGL2, FHIP2A, FKBP11, FKBPL, FLYWCH1, FMR1, FN1, FNBP4, FOLR3, FOXN3, FRAT1, FREY1, FRG1, FRY, FUS, FUT7, FXR2, FZD7, G6PD, GABRR2, GAL, GARIN1A, GATAD2B, GBA2, GBE1, GBP3, GBP4, GBP5, GCHFR, GCLM, GDA, GGA1, GGA3, GGT7, GHITM, GIGYF1, GIPC3, GJB2, GK, GLA, GLG1, GLIPR1L1, GLRX, GLS, GM2A, GMPR, GOLGA7, GOLGA8A, GP1BA, GPC4, GPD1, GPN2, GPR107, GPR137, GPR161, GPR162, GPRIN1, GRINA, GRK2, GRK6, GRN, GSAP, GSDMD, GSK3A, GSK3B, GSR, GSTM3, GSTM4, GTF2B, GTF2F2, GTF2I, GTF2IRD1, GTPBP3, GUCA1B, H2AC18, H6PD, HACL1, HAPLN3, HAPSTR1, HARS2, HAVCR1, HBP1, HDAC3, HDAC6, HDGFL3, HEG1, HELB, HELZ2, HERC3, HERC5, HERC6, HERPUD2, HESX1, HEXD, HEXIM1, HEXIM2, HGD, HINT3, HIPK2, HIRA, HK2, HLA-A, HLA-B, HLA-C, HLA-DOA, HLA-DRA, HLA-DRB1, HLA-E, HLA-F, HLA-G, HMCES, HMGN5, HOMER1, HPS1, HSD11B1, HSD17B14, HSH2D, HSPB7, HTRA3, HYAL1, HYPK, IDO1, IDS, IFI27, IFI35, IFI44, IFI44L, IFI6, IFIH1, IFIT1, IFIT2, IFIT3, IFIT5, IFITM1, IFITM10, IFITM3, IFT27, IFT54, IFT74, IGF2BP3, IGFBP6, IGSF6, IKZF4, IL13RA1, IL15, IL17RA, IL1R2, IL20RB, IL23A, IL27RA, IL32, IL3RA, ILRUN, ING2, INO80B, INO80D, INPP5K, INPPL1, INSL6, IPMK, IQGAP2, IQSEC2, IRAK3, IRF2, IRF2BP1, IRF7, IRF9, ISCU, ISG15, ISG20, ISY1, ITGA2, ITGA3, ITGAV, ITGB3, ITGBL1, ITPK1, ITPKC, ITPR1, JADE2, JAK2, JUP, KANSL3, KCMF1, KCNA2, KCNA3, KCNAB1, KCNE1, KCNIP2, KCNJ1, KCNMA1, KCNS1, KCTD11, KCTD7, KDM2A, KDM4B, KDM5C, KDM6A, KDM7A, KEAP1, KEL, KHNYN, KIAA0040, KIAA0319, KIAA0930, KIAA1958, KITLG, KLC1, KLC4, KLF9, KLHL21, KLHL24, KLHL32, KLHL41, KLK4, KMT5C, KPNA1, KPNA5, KREMEN1, KRT1, KYAT3, KYNU, LACTB, LAMA2, LAMB1, LAMC1, LAMP2, LAP3, LAPTM4A, LARP4B, LATS2, LCNL1, LCOR, LDLRAP1, LGALS3BP, LHFPL2, LLGL1, LMBR1L, LMF1, LMO4, LMTK2, LNPEP, LPAR2, LPAR6, LPIN3, LPXN, LRCH4, LRP10, LRP12, LRPAP1, LRRC28, LRRC39, LRRC8B, LRRFIP2, LSMEM1, LSR, LXN, LY6E, LYPD1, LZTS2, LZTS3, M1AP, MAD2L1BP, MAD2L2, MADD, MAF1, MAGED2, MAK, MAMDC4, MAN1B1, MAN2A2, MAP1A, MAP2K2, MAP2K4, MAP3K10, MAP3K11, MAP3K2, MAP7, MAP7D1, MAPK7, MAPK8IP3, MAPRE3, MARK4, MAU2, MAVS, MAX, MBD2, MBOAT7, MBP, MCOLN2, MCU, MDK, MECP2, MED12, MED13, MEFV, MEGF6, MEGF8, MEPCE, METRN, MFN1, MFSD11, MFSD6, MGAT1, MGAT4B, MID2, MIEF2, MITF, MKRN1, MLF2, MLLT6, MME, MMP14, MMP2, MMP25, MMP7, MNMIP1, MOB2, MORC3, MORN2, MPV17L2, MRAS, MRGBP, MRPL34, MRPS18C, MSL3, MSRB1, MST1, MTG2, MTHFD2L, MTMR3, MTMR7, MTUS1, MTX1, MUC20, MVB12B, MX1, MX2, MXD1, MXD4, MXRA8, MYBPH, MYD88, MYLK, MYLK4, MYO1D, MYO1F, MYOZ1, MYPOP, N4BP1, N4BP2L1, NADK, NAGLU, NAPA, NARF, NATD1, NAV2, NAXD, NBL1, NBPF10, NBPF11, NBPF9, NCF2, NCK1, NCKAP1, NCKIPSD, NCOA1, NCOA2, NCOA3, NCOA4, NDFIP2, NDOR1, NDRG2, NDST1, NDUFB4, NDUFB8, NECTIN4, NEGR1, NEK7, NENF, NES, NFAM1, NFE2L3, NFXL1, NHSL3, NID2, NKAP, NKG7, NLRC5, NMB, NMI, NMT2, NOS1AP, NOSIP, NOTCH3, NPC1, NPEPL1, NPR1, NQO1, NQO2, NR1D2, NR1H3, NR3C1, NRSN2, NSUN3, NT5C2, NT5C3A, NUAK2, NUB1, NUMBL, NUPR1, NXPE3, OARD1, OAS1, OAS2, OAS3, OASL, OAZ2, OLFML2B, OPTN, OR10AD1, OR52K2, OR52N4, OS9, OSBP2, OSBPL5, OSGIN1, OSGIN2, OTUD5, OTUD7B, OVGP1, OXER1, OXR1, P2RX7, PABIR3, PACC1, PACSIN3, PAIP1, PALLD, PAN3, PANK2, PANK4, PANX2, PAPLN, PARP11, PARP12, PARP14, PARP15, PARP4, PARP6, PARP9, PATL1, PAX8, PBDC1, PBLD, PBX2, PCGF3, PCGF5, PCIF1, PCSK5, PDE1B, PDE4DIP, PDE6D, PDGFC, PDGFRL, PDHX, PDK2, PDPK1, PEX14, PEX19, PFN4, PGBD5, PGD, PHACTR2, PHACTR4, PHAF1, PHC1, PHF1, PHF13, PHF2, PHF8, PHLDA3, PHTF2, PIGL, PIGR, PIK3CB, PIKFYVE, PILRA, PIM1, PIP4K2C, PIP5K1B, PIWIL4, PKM, PKN2, PLA2G4C, PLAGL1, PLAGL2, PLBD1, PLBD2, PLCB1, PLCL1, PLD3, PLEKHA2, PLEKHB2, PLEKHG3, PLEKHG6, PLEKHM2, PLEKHM3, PLEKHO1, PLSCR1, PLXNA1, PNPLA2, PNPLA7, PNRC2, PODXL, POLR2A, POMT1, PPBP, PPM1E, PPM1H, PPM1K, PPP1R10, PPP1R12C, PPP1R2, PPP1R9B, PPP2R3A, PPP2R5C, PPP3CC, PPP6R2, PPTC7, PQBP1, PRB3, PRDX1, PRKAG3, PRKD2, PRLR, PROC, PROS1, PRR12, PRR14, PRRG1, PRSS35, PRSS36, PSEN2, PSMC3IP, PSMD6, PSME1, PSME2, PSPC1, PTGDS, PTGES3L, PTGR1, PTMS, PTPN12, PTPRCAP, PTPRM, PXN, RAB11FIP4, RAB12, RAB1A, RAB34, RAB36, RAB3GAP1, RAB5IF, RAB8A, RAB9A, RABAC1, RABEP2, RABGAP1L, RABGEF1, RABGGTA, RAD9A, RAD9B, RAF1, RAI14, RALA, RANBP3, RAP1GAP2, RAPGEF2, RAPGEF3, RAPSN, RARRES1, RASAL2, RASGRP1, RASGRP3, RASL11B, RASSF4, RASSF8, RBBP6, RBM23, RBM43, RBPMS, RDH12, RDH14, RDX, REC114, REC8, REPIN1, RETREG1, RETREG2, RFX8, RGP1, RGS20, RHBDD2, RHBDF1, RHBDL2, RHD, RHEX, RICTOR, RIGI, RILPL1, RIPK1, RIPK2, RIT1, RMC1, RMDN1, RND3, RNF103, RNF114, RNF121, RNF128, RNF13, RNF144A, RNF144B, RNF149, RNF213, RNF24, RNF31, RNF41, RNPC3, RPS6KA2, RPS6KA5, RPUSD1, RRAGC, RSAD2, RTF1, RTL5, RTL8B, RTP4, RUBCN, RUSC2, S100A12, S100A13, S100A8, S100A9, SAMD4A, SAMD9, SAMD9L, SAMTOR, SAP130, SASH1, SAT1, SAT2, SAV1, SAYSD1, SBF1, SBF2, SDC1, SDCBP, SDHA, SDR39U1, SEC14L1, SECISBP2L, SECTM1, SEL1L3, SELENOI, SELENOM, SELENON, SELENOO, SEMA3C, SEMA4D, SEMA7A, SERINC1, SERPING1, SESTD1, SETD1B, SETDB2, SEZ6, SEZ6L2, SFI1, SFPQ, SGCG, SGPP1, SGSH, SGTB, SH2B1, SH3PXD2B, SHFL, SHISA5, SHISA9, SHOX2, SIGLEC1, SIK3, SIPA1L2, SIRT7, SLA2, SLAMF7, SLC15A3, SLC17A5, SLC18B1, SLC1A3, SLC22A1, SLC23A2, SLC25A29, SLC26A11, SLC28A3, SLC2A4, SLC30A1, SLC30A3, SLC31A1, SLC31A2, SLC35E3, SLC35G2, SLC36A3, SLC36A4, SLC38A1, SLC38A12, SLC38A2, SLC39A7, SLC3A2, SLC44A1, SLC44A2, SLC45A3, SLC45A4, SLC49A3, SLC49A4, SLC51A, SLC66A1, SLC6A6, SLC6A8, SLC7A11, SLC8B1, SLC9A1, SLC9B2, SLCO3A1, SLFN12L, SLFN5, SLU7, SMAP1, SMAP2, SMCHD1, SMCR8, SMIM14, SMO, SMPD2, SMTNL1, SMU1, SMURF1, SNTB1, SNX10, SOD2, SORBS3, SOS1, SOX12, SP100, SP110, SP140, SP140L, SPARC, SPATA46, SPATS2, SPATS2L, SPHK2, SPINT1, SPMIP4, SPNS1, SPON2, SPPL2A, SPTAN1, SQSTM1, SRCAP, SRD5A1, SRPX, SRSF4, ST18, ST3GAL5, ST6GALNAC6, STAC, STAG2, STAP1, STARD10, STAT1, STAT2, STAT3, STAT5A, STK17A, STK24, STK31, STRADA, STRIP1, STRN, STRN3, STRN4, STX17, STX5, SUCNR1, SUPT4H1, SYNGR1, SYP, SYT15, SZT2, TAB3, TACSTD2, TAFA2, TAFA3, TAGLN, TAGLN3, TALDO1, TANK, TAP1, TAP2, TAPBP, TAPBPL, TAX1BP1, TAX1BP3, TBC1D10B, TBC1D16, TBC1D2, TBC1D23, TBC1D2B, TBC1D7, TBC1D9, TBCC, TBK1, TBKBP1, TBX19, TBX21, TCF7, TCF7L2, TCP11L2, TCTN2, TDP2, TDRD3, TDRD7, TEF, TENT2, TENT4B, TENT5A, TESK1, TEX12, TFCP2L1, TFE3, TFEB, TFEC, TFPI, TGIF2, THBS3, THEM4, THRA, TIE1, TIMD4, TLE4, TLK2, TLN2, TLR8, TMBIM1, TMEM102, TMEM114, TMEM115, TMEM117, TMEM119, TMEM121B, TMEM123, TMEM127, TMEM128, TMEM132A, TMEM140, TMEM163, TMEM164, TMEM167B, TMEM176A, TMEM176B, TMEM255A, TMEM255B, TMEM26, TMEM266, TMEM268, TMEM50A, TMEM63A, TMEM70, TMEM87A, TMT1A, TMX4, TNFAIP6, TNFSF10, TNFSF13B, TNK2, TNKS2, TNRC18, TOLLIP, TOP3A, TOR3A, TOR4A, TPRN, TRAF2, TRAFD1, TRANK1, TRAPPC10, TRAPPC13, TREX1, TRIM14, TRIM2, TRIM21, TRIM22, TRIM25, TRIM33, TRIM38, TRIM39, TRIM41, TRIM5, TRIM56, TRIM6, TRIM69, TRIM73, TRIM8, TRIP10, TRIP12, TRPA1, TRPC4AP, TRRAP, TSC22D4, TSEN34, TSKU, TSNARE1, TSPAN17, TSPAN3, TSPAN33, TSPOAP1, TSSK4, TTC21A, TTC28, TTC32, TTC39B, TTLL3, TUBA4A, TUSC1, TXN, TXNRD1, TYMP, UBE2E1, UBE2G1, UBE2J1, UBE2L6, UBE2R2, UBE2Z, UBL3, UBR3, UBR4, UBXN1, UBXN2A, UBXN6, UCHL1, UCK1, UFD1, ULK1, UNC93B1, UNK, UNKL, UQCC5, USF1, USF2, USP15, USP18, USP19, USP20, USP25, USP30, USP33, USP54, USP6NL, USPL1, UTRN, UVRAG, UVSSA, VAMP1, VAMP5, VCPIP1, VMA12, VMAC, VOPP1, VPS39, VPS9D1, VRK2, VTI1A, VTN, VWA5A, VWCE, WARS1, WASHC2C, WASL, WBP4, WDFY1, WDR19, WDR20, WDR37, WDR45, WDR45B, WDR81, WDR91, WDTC1, WFS1, WHAMM, WIPI2, WNT4, WTAP, WWC1, WWC3, WWP2, XAB2, XAF1, XIAP, XRN1, YES1, YPEL3, YPEL4, YPEL5, ZBED6, ZBTB33, ZBTB42, ZBTB46, ZC3H10, ZC3H3, ZCCHC2, ZCCHC7, ZCWPW1, ZDHHC17, ZER1, ZFAND3, ZFAND5, ZFTRAF1, ZKSCAN2, ZMIZ2, ZMYM2, ZMYM6, ZNF142, ZNF200, ZNF207, ZNF219, ZNF224, ZNF233, ZNF251, ZNF277, ZNF282, ZNF326, ZNF345, ZNF358, ZNF366, ZNF384, ZNF385A, ZNF419, ZNF444, ZNF462, ZNF487, ZNF496, ZNF500, ZNF516, ZNF580, ZNF609, ZNF618, ZNF621, ZNF629, ZNF684, ZNF687, ZNF688, ZNF746, ZNF747, ZNF76, ZNF768, ZNF775, ZNF804A, ZNF821, ZNG1A, ZNG1B, ZNHIT2, ZNRF2, ZSCAN16, ZSCAN32, ZZEF1

Column: pntd.0007589.s007.xlsx-Dark_Green_Module-SCYL3
Genes (814): AAK1, ABCB7, ABHD13, ABHD17B, ACAD8, ACADSB, ACAP2, ACBD5, ACIN1, ACTR8, ACYP1, ACYP2, ADAM32, ADAMTSL3, ADSS2, AGO4, AK1, AK9, ALDH3A2, ALDH5A1, ALK, AMFR, AMY2B, ANG, ANGPT2, ANKRD13A, ANKRD42, ANKRD44, ANKRD6, ANKZF1, ANO5, ANXA9, APOBEC2, APPBP2, ARAP2, ARFGEF2, ARHGAP35, ARHGEF3, ARID1B, ARID4A, ARIH1, ARL15, ARL17B, ARL4D, ARMC7, ARMC9, ARSK, ASAH1, ASB13, ASB7, ASH1L, ASRGL1, ATE1, ATG12, ATG14, ATG16L2, ATG2B, ATMIN, ATOSA, ATP2B4, AUH, AVIL, AZI2, BBIP1, BBS12, BBS2, BCL2L11, BDH1, BKGD, BMAL1, BNIP3L, BRAF, BRAP, BSDC1, BTBD1, BTD, BTN3A3, C11orf21, C15orf62, C19orf18, C1QB, C20orf96, C2CD3, C3orf18, C3orf62, C4orf36, CACUL1, CALML4, CAPN7, CAPS2, CBFA2T2, CBR4, CCDC102B, CCDC106, CCDC126, CCDC146, CCDC152, CCDC174, CCDC186, CCDC69, CCDC93, CCNDBP1, CCNL2, CCNT2, CCPG1, CCZ1B, CD160, CDK12, CDK13, CDK5RAP1, CDK9, CDKL5, CELF1, CEP135, CERT1, CFL2, CHAD, CHD4, CHD6, CHIC2, CHKB, CHMP2B, CHUK, CIAO3, CIBAR1, CLCN6, CLEC2D, CLIP4, CLK3, CLMN, CLPX, CNIH3, CNNM4, CNOT4, CNOT8, CNPPD1, CNR2, COG3, CP, CPD, CPEB4, CPLANE1, CPM, CREBZF, CRYZL1, CSF3R, CTSF, CTSS, CTTNBP2, CUL4B, CUL7, CYBB, DBP, DCAF4L1, DCBLD1, DCBLD2, DDIT4L, DDX39B, DHX16, DHX8, DICER1, DNAAF9, DNAJB4, DNAJC27, DNAL1, DNASE2, DNHD1, DNM3, DPF2, DUSP16, DYNC2LI1, DYNLT3, DYRK1A, DYRK1B, E4F1, EFHC1, ELF2, ELK4, EMSY, ENO4, EPHA1, EPHX1, EPS15L1, ERBIN, ERCC3, ERCC5, EVI2B, EYS, EZH1, FAM117B, FAM131B, FAM135A, FAM151B, FAM168B, FAM174B, FAM53C, FAM89B, FAM91A1, FBXL17, FBXO28, FBXO48, FBXO9, FEM1B, FEM1C, FGFR1OP2, FICD, FIG4, FIP1L1, FKBP1B, FNIP1, FOLR1, FOXJ2, FOXO4, FRAT2, FRYL, FUCA1, FUZ, FYRD1, FZD2, FZD6, GAB1, GARRE1, GASK1B, GATAD1, GCC2, GCNA, GID4, GIT1, GJB7, GNAT2, GNMT, GNPDA2, GNPTAB, GOLGA1, GOLGA5, GOLGB1, GOLPH3L, GPANK1, GPATCH11, GPATCH3, GPATCH8, GPBP1L1, GPKOW, GPR108, GPR21, GPR75-ASB3, GPRC5B, GSG1, GTF2A1, GTF2E1, HAL, HDAC5, HDHD3, HEBP1, HECA, HECTD1, HERC4, HEXB, HIGD1C, HINFP, HIPK3, HLA-DMB, HNRNPD, HORMAD1, HPGD, HPS4, HSBP1L1, HSD11B1L, HSF4, HSPBAP1, HTN1, HTRA2, HYCC2, ICAM3, IFITM2, IFNK, IGF1, IGSF22, IHO1, IMPG2, INSIG2, INTS6, INTS6L, IP6K1, IQCK, IRS2, ISOC1, IST1, ITCH, ITM2B, JAKMIP2, KANSL1L, KAT8, KATNAL2, KBTBD4, KCNRG, KCTD2, KDM4A, KDM5A, KDM5B, KIAA0319L, KIAA0513, KIAA2013, KIF13A, KIF27, KIN, KLHDC10, KLHDC2, KLHDC8B, KLHL12, KLHL17, KLHL28, KLHL6, KMT2E, KMT5B, KRABD5, L3MBTL3, LACTB2, LCORL, LDB1, LEMD2, LEMD3, LEPROT, LGALSL, LIPT2, LMBRD1, LOXL4, LPAR1, LRCH3, LRRC37A3, LRRC37B, LRRC8D, LRRK1, LRRK2, LY9, LYSMD1, LYZ, MAB21L3, MAGEF1, MAGI3, MAP2K5, MAP2K7, MAP3K12, MAP3K7CL, MAP6D1, MAPK8, MARF1, MARK3, MAST3, MAT2B, MBD4, MBD6, MBNL1, MBTD1, MCC, MCEE, MCFD2, MCOLN3, MCPH1, MDM2, ME1, MED28, MEGF11, MEMO1, METTL17, METTL25B, MGAT4A, MID1IP1, MIEF1, MIGA2, MINDY1, MIPOL1, MITD1, MKLN1, MLXIP, MOCS2, MOSPD1, MPLKIP, MPP1, MPST, MPV17L, MRNIP, MRPL53, MRPS6, MRTFB, MSS51, MTF2, MTFR1L, MTHFR, MTM1, MTRF1, MYL6B, MYO6, MYORG, MYSM1, N4BP2L2, NAA16, NAA30, NADK2, NAIF1, NAPB, NAV1, NAV3, NBPF12, NDUFB9, NDUFS3, NECAP1, NEK4, NEK8, NEU3, NEURL4, NFATC2IP, NFKBIL1, NIPSNAP2, NIPSNAP3B, NISCH, NKTR, NOL3, NOTCH2, NOXRED1, NPEPPS, NPIPB5, NR2C2, NRBF2, NSRP1, NTAN1, NUDT16L1, NUDT17, NXNL2, ODF2L, OGFRL1, OR5B21, OR9A2, ORC2, OSBPL11, OSBPL1A, OSBPL2, OSER1, PAOX, PAQR5, PARD6B, PARP16, PCMTD1, PCSK1, PDCD6IP, PDCL, PDE7A, PDXDC1, PDZD2, PDZD9, PELI1, PELI2, PEX1, PEX2, PEX5, PFN2, PGPEP1, PHC3, PHF12, PHF21A, PHF23, PHF3, PHIP, PHKA1, PHKG1, PHTF1, PIAS1, PIGB, PIGH, PIK3AP1, PIK3C3, PIK3CA, PIK3IP1, PINK1, PKD2, PKD2L2, PLCD1, PLCD3, PLEKHA1, PLEKHA3, PLEKHF2, PLEKHH3, PLEKHM1, PLS1, PNISR, POMZP3, POU2F1, PPARA, PPFIA1, PPFIBP2, PPIC, PPL, PPM1A, PPM1B, PPP1R12A, PPP1R26, PPP1R3F, PPP2R5B, PRDM10, PRKRA, PRKRIP1, PRP4K, PRUNE1, PSME3IP1, PTDSS2, PVALB, PWWP2A, PYROXD2, QTMAN, R3HCC1L, RAB18, RAB2A, RAB2B, RAB3IP, RAB40C, RABGAP1, RALGPS2, RANBP9, RAP2A, RASEF, RASSF3, RASSF7, RB1CC1, RBM33, RBM5, RC3H2, RCBTB2, RCHY1, RDH10, RETREG3, RFTN2, RFXAP, RGL4, RHOT1, RIC1, RIMS3, RIPOR1, RMP64, RNF113A, RNF115, RNF123, RNF146, RNF216, RNF220, RNF38, RNF44, RNF5, RNF6, RPAP2, RPAP3, RPP14, RPS19BP1, RPS6KA1, RPS6KB1, RRAGB, RRAS2, RSBN1, RSRC1, RSRP1, RTN4R, RUFY3, RUFY4, RUNDC1, RUNDC3B, RUNX2, RWDD2A, RXRB, SAFB, SAFB2, SAMD8, SCAF11, SCAMP1, SCGB1A1, SEPHS2, SERAC1, SERINC3, SERPINE3, SETD4, SGF29, SGK3, SH2D3C, SH3BP5L, SH3GLB1, SHLD3, SHOX, SIRT1, SLC12A8, SLC25A35, SLC26A6, SLC29A1, SLC2A8, SLC35E2B, SLC38A9, SLC4A11, SLC4A1AP, SLC67A2, SLC6A12, SLC6A16, SMAD2, SMAD4, SMARCD1, SMG5, SMG7, SNN, SNRK, SNX1, SNX18, SNX21, SNX27, SNX30, SOCS5, SOCS7, SOX13, SP3, SPAST, SPATA7, SPIRE1, SPMIP3, SPOPL, SPRTN, SPSB2, STIM2, STK33, STK38, STRADB, STRIP2, STX19, STX3, STX7, STXBP1, STXBP3, STXBP5, SUFU, SUGP1, SULT1B1, SWSAP1, SYCP3, SYDE2, SYF2, SYNRG, TAB1, TADA2B, TAF8, TANC2, TAOK1, TARS3, TAS2R39, TBC1D15, TBC1D20, TBC1D24, TBC1D30, TEC, TECPR1, TECPR2, TESK2, TET3, THAP5, THAP7, THNSL2, THRB, TIA1, TIAM2, TIGD5, TIMM29, TLK1, TMED8, TMEM116, TMEM144, TMEM185A, TMEM216, TMEM38B, TMEM59, TMEM79, TMEM80, TMEM81, TMEM86A, TMF1, TMTC3, TNFAIP2, TNFSF9, TNNT1, TNPO1, TNRC6A, TOM1L2, TOP3B, TOR1AIP2, TPST1, TRAF6, TRAM1, TRAPPC2, TRIM13, TRIM16, TRIM23, TRIM35, TRIM52, TRIM62, TRIO, TRMT5, TRUB1, TSPAN32, TST, TTC33, TTL, TTLL4, TUBD1, TUBG2, TUBGCP3, TULP4, TUT1, TVP23B, TVP23C, TWSG1, TXK, TXNRD3, TYW1B, UBA3, UBE2B, UBE2D1, UBE2Q1, UBN1, UBN2, UBR1, UBR2, UBTD2, UBXN7, UCP3, UPF3A, UPK1B, UQCRC1, UQCRC2, USF3, USP21, USP34, USP35, USP47, UTY, VAMP2, VAMP4, VEGFD, VPS37A, VSIG10, VSIR, WAC, WBP1L, WDR26, WDR48, WDR7, WDR82, WDSUB1, WIPF1, WIPF2, WNT2B, WRAP73, WWP1, XKR9, XPA, XPR1, XRRA1, YOD1, YPEL2, YY1, ZBED3, ZBTB18, ZBTB34, ZBTB40, ZBTB41, ZBTB7B, ZC3H11A, ZC3H6, ZC3H7A, ZCCHC8, ZDHHC18, ZDHHC20, ZDHHC3, ZFAND2B, ZFAND4, ZFP91, ZFYVE1, ZFYVE16, ZFYVE26, ZMYM3, ZMYM5, ZNF112, ZNF143, ZNF175, ZNF184, ZNF230, ZNF235, ZNF318, ZNF335, ZNF346, ZNF396, ZNF398, ZNF436, ZNF44, ZNF471, ZNF554, ZNF581, ZNF592, ZNF606, ZNF622, ZNF638, ZNF655, ZNF664, ZNF689, ZNF740, ZNF764, ZNF791, ZNF836, ZNF852, ZRANB1, ZSCAN12, ZSCAN29, ZSWIM8

Column: pntd.0007589.s007.xlsx-Dark_Turquoise_Module-EXTL3
Genes (222): AARD, ACOT9, ACSL1, ADGRE2, ADPRM, ADPRS, AFDN, AGTRAP, AKAP7, ALCAM, APH1A, APOBEC3G, APOBR, APOL2, ARAP3, ASAP1, ATF5, ATP10A, ATP13A1, ATP5F1B, ATP5MC3, ATP6V0B, B4GALT1, BCAR1, BECN1, BLZF1, BMERB1, CARD16, CBLN3, CBR3, CBX6, CCL15, CCL23, CCND2, CCR5, CD80, CD84, CDC42BPB, CDC42EP2, CDC73, CLEC4D, CLEC4E, COL8A2, CSF1R, CSF2RB, CTNNBL1, CXCL10, CXCL5, CYLD, DBNL, DCDC2B, DDX43, DERL1, DGKZ, DNAJC7, DRAP1, DRAXIN, DYDC1, EID2B, EMC7, EMILIN1, ENDOU, ENTPD7, ETV6, EXOC7, FAT2, FLACC1, FTH1, FUT4, GALNT2, GBP1, GCH1, GINM1, GLT1D1, GMIP, GPD2, GPSM3, GPX2, GRAMD1A, GRB2, GRIPAP1, GTPBP1, GTPBP2, HTRA1, IDH3B, IFT52, IGF2R, IGHMBP2, IGSF8, IKBKE, IKBKG, IL15RA, IL27, IL4I1, IL7, JAK3, KIF21A, LILRB3, LRRC3, LRSAM1, MAGED1, MAOA, MAP1LC3A, MASTL, MED25, MEF2A, MFSD12, MGLL, MINK1, MLKL, MOV10, MREG, MT2A, MTCH1, MVP, MYL5, MYO10, MYO1B, NBN, NCEH1, NCF1, NDUFB6, NEXN, NIBAN1, NKIRAS2, NMRK2, NT5E, NUDT3, OCSTAMP, OGFR, OSCAR, PARP10, PCDH1, PCMT1, PHF11, PI4K2A, PLA2G7, PLIN3, PML, PNPT1, POMGNT2, PPP6R1, PRKCE, PSMB10, PSMB8, PSMB9, PSTPIP1, PTGES2, PTK2B, R3HDM4, RAB13, RAB40B, RABL6, RBCK1, RBM3, RELL2, RIPK3, ROGDI, RRBP1, RTCB, SACK1H, SCO2, SDC2, SERPINB1, SFT2D2, SGPP2, SH3BP1, SHPK, SIRPA, SLAMF9, SLC25A28, SLC27A3, SLC36A1, SLC38A5, SLC41A2, SNAPC2, SNRNP200, SNRNP27, SOCS1, SQOR, SSTR2, ST3GAL4, STAU1, STEAP3, SUN2, TBC1D17, TCIRG1, TDRD6, TEKTIP1, TENT4A, TGM2, THEMIS2, TIAM1, TIFAB, TIMP3, TINF2, TMEM158, TMEM160, TMEM219, TNIK, TNS3, TOR1B, TPM2, TRADD, TRIM26, TRIP4, TRPM4, TTC38, TTC7B, TTYH2, UBE2M, UBOX5, UBTD1, USB1, USP11, USP2, YME1L1, ZBED1, ZNF189, ZNF213, ZNF620, ZNFX1
